Source: Rummagene, which extracts columns of genes from supplementary tables. Genes are given as human symbols even where the study used another organism, and not in the table's order.

Genes (790): ABCB1, ABCB11, ABCC4, ABCG2, ABL1, ABL2, ABRAXAS1, ACSL1, ACVR1, ACVR1B, ADGRA2, ADM2, AGO2, AKT1, AKT2, AKT3, ALK, ALOX12B, AMER1, ANKRD11, APC, APCDD1, AR, ARAF, ARFRP1, ARHGAP35, ARHGEF12, ARID1A, ARID1B, ARID2, ARID5B, ASXL1, ASXL2, ATM, ATP6V1F, ATR, ATRX, AURKA, AURKB, AXIN1, AXIN2, AXL, B2M, BABAM1, BABAM2, BACH1, BAP1, BARD1, BBC3, BCL10, BCL11B, BCL2, BCL2A1, BCL2L1, BCL2L11, BCL2L12, BCL2L2, BCL6, BCOR, BCORL1, BCR, BIRC3, BLM, BMPR1A, BRAF, BRCA1, BRCA2, BRCC3, BRD3, BRD4, BRIP1, BTG1, BTK, BUB1B, CADM2, CALR, CARD11, CARM1, CASP8, CBFA2T3, CBFB, CBL, CBLB, CCN6, CCND1, CCND2, CCND3, CCNE1, CCNQ, CD274, CD276, CD58, CD79A, CD79B, CDC42, CDC73, CDH1, CDH2, CDH20, CDH4, CDH5, CDK1, CDK12, CDK2, CDK4, CDK5, CDK6, CDK8, CDK9, CDKN1A, CDKN1B, CDKN1C, CDKN2A, CDKN2B, CDKN2C, CEBPA, CENPA, CHD2, CHD4, CHEK1, CHEK2, CHUK, CIC, CIITA, CLDN5, COL7A1, COP1, CRBN, CREBBP, CRKL, CRLF2, CRTC1, CRTC2, CSDE1, CSF1R, CSF3R, CTCF, CTLA4, CTNNA1, CTNNB1, CUL3, CUL4A, CUL4B, CUX1, CXCR4, CYLD, CYP17A1, CYP1B1, CYP2C8, CYP2D6, CYP3A4, CYP3A5, CYSLTR2, DAXX, DCLRE1C, DCUN1D1, DDB1, DDB2, DDR1, DDR2, DEPDC5, DHX40, DICER1, DIS3, DIS3L2, DKC1, DMC1, DMD, DNAJB1, DNMT1, DNMT3A, DNMT3B, DOCK8, DOT1L, DPYD, DROSHA, DUSP4, E2F3, EED, EGFL7, EGFR, EGLN1, EIF1AX, EIF4A2, EIF4E, ELANE, ELF3, ELOC, EME1, EMSY, ENG, EP300, EPAS1, EPCAM, EPHA3, EPHA5, EPHA6, EPHA7, EPHB1, EPHB4, EPHB6, ERBB2, ERBB3, ERBB4, ERCC1, ERCC2, ERCC3, ERCC4, ERCC5, ERCC6, ERF, ERG, ERRFI1, ESR1, ESR2, ETV1, ETV4, ETV5, ETV6, EWSR1, EXO1, EXT1, EXT2, EZH1, EZH2, FAAP100, FAAP20, FAAP24, FAH, FAM20A, FAN1, FANCA, FANCB, FANCC, FANCD2, FANCE, FANCF, FANCG, FANCI, FANCL, FANCM, FAS, FAT1, FAT3, FBXW7, FCGR3A, FGF10, FGF12, FGF14, FGF19, FGF23, FGF3, FGF4, FGF6, FGF7, FGFR1, FGFR2, FGFR3, FGFR4, FH, FIP1L1, FKBP9, FLCN, FLT1, FLT3, FLT4, FOXA1, FOXL2, FOXN4, FOXO1, FOXP1, FRS2, FUBP1, FUS, FYN, GABRA6, GALNT12, GATA1, GATA2, GATA3, GATA4, GATA6, GBA1, GEN1, GID4, GLG1, GLI1, GLI2, GLI3, GNA11, GNA13, GNAQ, GNAS, GPC3, GPS2, GREM1, GRIN2A, GRM3, GSK3B, GSTM5, GSTP1, H1-2, H2BC5, H3-3A, H3-3B, H3-4, H3-5, H3C1, H3C10, H3C11, H3C12, H3C13, H3C14, H3C2, H3C3, H3C4, H3C6, H3C7, H3C8, HABP2, HELQ, HFE, HGF, HLA-A, HLA-B, HLA-C, HMBS, HNF1A, HOXB13, HRAS, HSD3B1, HSP90AA1, ICOSLG, ID3, ID4, IDH1, IDH2, IFNGR1, IGF1, IGF1R, IGF2, IGF2R, IKBKE, IKZF1, IKZF3, IL10, IL7R, INHA, INHBA, INPP4A, INPP4B, INPPL1, INSIG1, INSR, INSRR, IRF2, IRF4, IRS1, IRS2, ITK, ITPA, JAK1, JAK2, JAK3, JAZF1, JUN, KAT6A, KAT6B, KCNIP1, KCNQ1, KDM5A, KDM5C, KDM6A, KDM6B, KDR, KEAP1, KEL, KIF1B, KIT, KLF2, KLF4, KLHL6, KLLN, KMT2A, KMT2B, KMT2C, KMT2D, KMT5A, KNSTRN, KRAS, LATS1, LATS2, LIG4, LMO1, LMO2, LMO3, LRP1B, LRP2, LRP6, LTK, LYN, LZTR1, MAF, MAFB, MAGI2, MALT1, MAN1B1, MAP2K1, MAP2K2, MAP2K4, MAP3K1, MAP3K13, MAP3K14, MAPK1, MAPK3, MAPKAP1, MAX, MBD4, MCL1, MCM7, MCM8, MDC1, MDM2, MDM4, MECOM, MED12, MEF2B, MEN1, MERTK, MET, MGA, MITF, MKNK1, MKNK2, MLH1, MLH3, MPL, MRE11, MSH2, MSH3, MSH6, MSI1, MSI2, MST1, MST1R, MTA1, MTAP, MTHFR, MTOR, MUS81, MUTYH, MYB, MYBL1, MYC, MYCL, MYCN, MYD88, MYO9A, MYOD1, NBN, NCOA3, NCOR1, NECTIN4, NEGR1, NEIL1, NEIL2, NEIL3, NF1, NF2, NFE2L2, NFKBIA, NFKBIE, NFKBIZ, NKX2-1, NKX3-1, NOTCH1, NOTCH2, NOTCH3, NOTCH4, NOX1, NPM1, NPRL2, NPRL3, NQO1, NR0B1, NRAS, NRG1, NSD1, NSD2, NSD3, NT5C2, NTHL1, NTRK1, NTRK2, NTRK3, NUDT1, NUDT6, NUF2, NUP93, OGG1, PAK1, PAK3, PAK5, PALB2, PARP1, PARP2, PARP3, PARP4, PAX5, PAXIP1, PBRM1, PDCD1, PDCD1LG2, PDGFRA, PDGFRB, PDK1, PDPK1, PGR, PHF6, PHLPP2, PHOX2B, PIK3C2B, PIK3C2G, PIK3C3, PIK3CA, PIK3CB, PIK3CD, PIK3CG, PIK3R1, PIK3R2, PIK3R3, PIM1, PLCG2, PLK2, PMAIP1, PML, PMS1, PMS2, PNKP, PNRC1, POLB, POLD1, POLE, POLH, POLQ, POT1, PPARG, PPM1D, PPP2R1A, PPP4R2, PPP6C, PRAME, PRDM1, PRDM14, PREX2, PRF1, PRKAR1A, PRKCI, PRKCZ, PRKD1, PRKDC, PRKN, PRPF40B, PRPF8, PRSS1, PRSS8, PSMD13, PTCH1, PTCH2, PTEN, PTK2, PTK2B, PTP4A1, PTPN11, PTPN14, PTPRD, PTPRS, PTPRT, QKI, RAB35, RAC1, RAC2, RACK1, RAD21, RAD50, RAD51, RAD51B, RAD51C, RAD51D, RAD52, RAD54B, RAD54L, RAF1, RANBP2, RARA, RASA1, RB1, RBBP8, RBL2, RBM10, RECQL, RECQL4, REL, RELA, RET, RGSL1, RHBDF2, RHEB, RHOA, RHOH, RHOT1, RHPN2, RICTOR, RIF1, RINT1, RIT1, RNF43, RNF8, ROS1, RPA1, RPL26, RPS6KA4, RPS6KB2, RPTOR, RRAGC, RRAS, RRAS2, RSPO2, RSPO3, RTEL1, RUNX1, RUNX1T1, RXRA, RYBP, SBDS, SDCCAG8, SDHA, SDHAF2, SDHB, SDHC, SDHD, SERPINA1, SESN1, SESN2, SESN3, SETBP1, SETD2, SF1, SF3B1, SH2B3, SH2D1A, SHOC2, SHQ1, SHROOM3, SLC10A7, SLC19A1, SLC22A2, SLC25A13, SLC34A2, SLIT2, SLITRK6, SLX1A, SLX1B, SLX4, SMAD2, SMAD3, SMAD4, SMARCA4, SMARCB1, SMARCD1, SMARCE1, SMC1A, SMC3, SMO, SMYD3, SNCAIP, SOCS1, SOD2, SOS1, SOX10, SOX17, SOX2, SOX9, SPEN, SPOP, SPRED1, SPTA1, SQSTM1, SRC, SRP19, SRSF2, SRY, SS18, STAG1, STAG2, STAT3, STAT4, STAT5A, STAT5B, STAT6, STK11, STK40, SUFU, SULT1A1, SUSD4, SUZ12, SYK, TAF1, TAL1, TAL2, TAP1, TAP2, TBX3, TCF3, TCF7L1, TCF7L2, TDG, TEK, TENT5C, TERT, TET1, TET2, TEX12, TFE3, TGFBR1, TGFBR2, TIPARP, TLR4, TLX3, TMEM127, TMPRSS2, TNF, TNFAIP3, TNFRSF14, TNKS, TNKS2, TOP1, TOP2A, TOPBP1, TP53, TP53BP1, TP63, TPMT, TRAF2, TRAF3, TRAF7, TRIM37, TRRAP, TSC1, TSC2, TSHR, TYMS, TYRO3, U2AF1, UBE2T, UGT1A1, UIMC1, UMPS, UPF1, UROD, USP28, USP8, VEGFA, VHL, VTCN1, WAS, WHR1, WRN, WT1, WWTR1, XIAP, XPA, XPC, XPO1, XRCC1, XRCC2, XRCC3, XRCC4, XRCC5, XRCC6, YAP1, YES1, ZBTB2, ZFHX3, ZNF217, ZNF396, ZNF703, ZNF708, ZNRF3, ZRSR2
Column: 12890_2024_3124_MOESM1_ESM.xlsx-sTable_2-Unnamed_1

Paper: PMC11218090
